Paper: PMC6925670
Source: Rummagene, which extracts columns of genes from supplementary tables. Genes are given as human symbols even where the study used another organism, and not in the table's order.

Column: BMRI2019-3210324.nxml--Gene
Caption: of the top 34 genes with a Pearson correlation coefficient ≥0.7 is shown in **Table 3**  IGFBP5 related genes with a Pearson correlation coefficient ≥0.7TEKPCDH12PTPRBKDRERGSEMA3GCLEC14ALDB2CD34TMEM204CDH13NRIP2UNC5BCXorf36TIE1SLC7A1COX4I2MYCT1ARHGEF15ROBO4CDH5FLT1EDNRAMMRN2RAMP3INHAVEGFAGIMAP8PODXLTCF4ELTD1BCL6BENGCYYR1
Genes (34): ADGRL4 ARHGEF15 BCL6B CD34 CDH13 CDH5 CLEC14A COX4I2 CYYR1 DIPK2B EDNRA ENG ERG FLT1 GIMAP8 INHA KDR LDB2 MMRN2 MYCT1 NRIP2 PCDH12 PODXL PTPRB RAMP3 ROBO4 SEMA3G SLC7A1 TCF4 TEK TIE1 TMEM204 UNC5B VEGFA
